Source: Rummagene, which extracts columns of genes from supplementary tables. Genes are given as human symbols even where the study used another organism, and not in the table's order.

Genes (765): SLC66A3, TENT5A, NECTIN2, LDHA, GAPT, CD3G, DDB2, REEP4, VIM, BTBD19, CLIC1, ENG, STC1, IGFLR1, CD2, CIITA, YIPF1, IQGAP1, LYN, SPOCD1, HEXB, CALD1, THEMIS2, LAMC1, PLP2, C1S, FAM111A, ADGRE1, SOCS3, FLII, IL2RG, VAMP5, SIT1, ANXA5, MTMR11, SECTM1, GLB1, GPRC5A, FNDC3B, CP, OLFML3, RELB, PIK3R6, FTL, IL10RB, BCL2A1, IL10, CABP4, FHL3, LAIR1, LILRA5, CD300LF, TCF7, ARHGAP9, TMEM214, HFE, ST14, RNF135, TYMP, S1PR3, CD48, CASP4, CHRNA9, DTX3L, FUCA1, GPR82, GBP1, PDLIM1, TNFRSF11B, RUBCNL, CASP6, ICAM1, ZYX, RIPK3, PRSS23, CHPF2, IL10RA, TNC, IRAK4, CLEC2B, C3orf52, CAVIN1, FAM20C, TMED9, BDKRB2, VNN2, GLRX, GPR157, C3, CARD16, FUCA2, PLAU, ADAP2, GPSM3, TMEM109, ITGB7, CAPG, FPR1, CDCP1, DAP, FPR2, ALG2, SOAT1, ZC3H12A, CLIC4, TRAM1, IL7, ITK, CASP8, ADGRE2, FLNC, SERPING1, UBASH3A, CD300LB, CYTIP, IFITM3, EHD2, ITGB1, DTX2, SUMF1, SH2D4A, LYZ, CPA4, LIF, CD3E, MICALL2, COL6A2, BIRC3, COL8A2, FBLN5, CFB, CD276, MS4A4A, CD164, ZDHHC12, FOSL1, PRXL2C, TMEM61, SPATA17, PDIA4, MBD2, MSR1, CSTA, LGALS1, SASH3, NIBAN1, MACC1, GUSB, CTSS, SLC2A10, APOBEC3F, MYO1C, LTF, ITPRIPL2, JAK3, ICOS, GAL3ST4, TNFAIP2, ITGB2, PTPN12, NAT1, RAB42, NEMP2, FHOD1, EPHX3, LOXL1, EFEMP2, F13A1, PRICKLE3, VASN, GALNT2, AOX1, FASLG, FSTL1, CRLF3, FCGR2A, CTSZ, SLFN12, LPAR6, TGIF1, FXYD5, TREM1, STAT3, CFLAR, ARSD, SYTL3, CALU, SIGLEC7, ABI3, ST8SIA4, FMOD, GGCX, DNASE1L1, C1QB, ZBTB42, NPC2, IGFBP2, TRIM38, TMEM106A, KLHDC7B, ANG, ZCCHC9, SLC30A7, ARL11, TNFRSF10C, CD68, RBM47, F11R, CST7, MAP3K7CL, STX11, PLK3, MAP3K20, ARPC5, STXBP2, ANXA1, GDF15, TNFRSF12A, GALNT3, CD109, MYL12A, MS4A6A, PARP9, RNASE4, TRPM8, TIMP1, PTPN6, ACTR3, CTSA, FN1, GRN, CCRL2, CEP112, ACTB, FLNA, CD80, GPR65, TRIP6, WWTR1, KMO, GLIPR1, MCUB, ACCS, ETV7, KDELR3, RUNX3, LILRB1, TMEM71, MXRA8, RIPK1, RGS19, MICB, FERMT3, LHFPL2, CMTM7, PLSCR1, GCLM, COL4A1, NEK6, SH2B3, PTGER4, GBP5, FCER1G, HSPA6, ERI1, SCPEP1, ERMAP, RDH10, LOXL3, ANXA2, RAC2, ZNF600, GLA, COXFA4L3, CFD, GLMP, GPR84, MYOF, LATS2, CXCR3, PI4K2B, B3GNT7, GSAP, TPRG1, CCR4, CSF2RB, SLC39A1, HPS3, IFI30, CYP2S1, NFKB1, EMILIN2, TNFRSF1A, PDCD1, PHETA2, FCHSD1, AQP9, CD226, SP100, IL2RA, CASP5, ACTL10, ALOX5AP, SOD2, KDELR1, COL5A1, GNG12, TMT1B, DYRK3, IL4R, HPD, SPAG4, NMI, ALPK1, P2RY6, FRRS1, KIAA0040, CD14, SHC1, IRF1, SERPINH1, CCL5, C5AR1, CCNYL1, TUBB6, KHNYN, BATF, ELK3, PPCS, CFH, MYD88, SRPRA, DPY19L1, ANTXR2, CCL20, ARHGAP18, LILRB3, S100A9, RAB34, NFAM1, CSF3R, TPST1, RAB8A, SMIM3, CLEC18B, DDIT4L, CPQ, VAMP8, MLKL, TCAF2, GMFG, CD3D, S100A4, CLDN23, RCAN1, SPINT1, PLB1, TBC1D1, ADAMTSL4, TRIM22, C2, CTSC, MYCBP, MAP2K3, SAT1, TLR1, ERP27, CTSL, NCF1, CCN4, DPYD, TMBIM1, SLC17A9, GALM, IL6, HCLS1, CD300A, SP140L, IBSP, PDPN, CD4, VASP, MAP3K8, PPM1M, GBGT1, RUNX1, CD5, SLAMF6, P3H2, COL4A2, CD74, MOB1A, SIRPB2, SNAI1, COL5A2, ITGAL, ANO6, BACE2, MYO1F, MRC2, SRGN, OSMR, S100A10, FPGT, ARPC1B, GZMK, IL1RN, PDCD1LG2, TRIM21, SIGLEC9, TUBA1C, HOXA1, NFE2L3, NFKBIZ, CFI, IL15, PTPN7, IFITM2, DENND2D, SPP1, TNFAIP3, ECM2, CYBA, HAMP, NCF4, TNFRSF14, GPR171, COL8A1, SIRPG, CALHM6, ANKRD53, UNC93B1, CD40, TNFAIP8, RGS16, RINL, RBMS1, TMEM140, SH2D2A, NTAN1, REXO2, CD7, TGFBI, TRAT1, BCL3, STK40, TREML2, CCR1, CLEC7A, CD70, ZNRF2, ELF4, STBD1, MYBPH, TFEC, ACAP1, SERPINA1, C1QC, TAGLN2, CTBS, FGL2, S100A6, GALNT5, B3GNT5, CMTM6, FCGBP, CAST, NSUN7, PARVG, G0S2, QNG1, TCIRG1, FAM114A1, GCNT1, GNS, SERPINA3, CD58, GSDMD, FAS, ITPKC, TXLNA, CHI3L1, HSD3B7, FCGR3A, KCNE3, IL4I1, OSCAR, WDR1, HDAC7, LY96, ETV6, RPS6KA1, EVA1C, GPNMB, GSTK1, PRF1, VDR, MAN1C1, TLR2, CA3, FCGR2B, LAP3, ITGB3, SEC24D, GBP2, TMEM217, GIMAP2, COL1A1, SERPINB8, TMCO4, COLGALT1, APOBEC3G, TRPV2, SLC35A2, COL1A2, CTF1, TIFA, MGAT1, NBEAL2, ADPRH, FILIP1L, LILRB2, HACD4, CELSR1, S100A11, DOK3, SOCS1, SLC15A3, ASCL2, LCK, RNASE2, MSN, SERPINB1, FAM20A, SLC7A7, VMP1, SYDE1, ADPGK, SLC47A2, SLC10A3, S100A8, MMP9, IFT56, NCF2, PLEKHA4, C1RL, MX2, CXCR2, SLAMF8, CCR2, SPATS2L, IL13RA1, SLC43A3, TRADD, PTGER2, LTBP2, APOL1, DIRAS3, CD302, PTGS1, XKR8, RHOH, RAB27A, TMEM154, IFNGR2, SELENON, NOD1, SHISA5, PCOLCE, GPR141, LOX, SGMS2, RAP2B, TYROBP, SAMD9L, RAB43, CD33, LILRA6, IL7R, CD69, PDK3, SLAMF1, CD248, TICAM2, BST1, LAPTM5, CD300C, FCGR2C, PDE6G, SAA1, SAA2, PLA2G2A, MYO1G, CAPZA1, SWAP70, CHI3L2, RAB32, TPM4, CCR5, SRPX2, ZNF217, IL2RB, GZMA, PLXND1, EHD4, TLR8, SLC25A19, MGST2, LPXN, DSE, PYGL, TNFRSF1B, B2M, SERPINA5, CD163, NUAK2, CD72, HMOX1, SLC26A2, APOBEC3C, ARHGAP30, TWSG1, BCL2L12, EPSTI1, FKBP9, TGFB2, PTPRC, MMP14, AEBP1, SPPL2A, ISG20, ESYT1, TMEM255B, SLC25A24, CD93, SCIMP, IL18, CYTH4, MR1, TNFSF8, SPI1, LCP2, HCK, LGALS3BP, ADA2, LCTL, ITGA5, TMEM176B, LRRC25, SQOR, TENT5B, RAB38, DYNLT4, BTN2A2, ACTN1, EMB, IKBIP, POGLUT3, GPR18, CCL2, LGALS3, GNGT2, GCH1, CXCL10, TEAD3, FES, LSP1, UPP1, ALOX5, CEACAM1, EMILIN1, GPX8, MUC1, TNFAIP6, EOMES, CD44, CXCR6, NABP1, LCP1, SLC11A1, PLAUR, PLEK2, LRG1, ABCC3, VENTX, APOBEC3D, SLC16A3, ABHD15, SLC2A9, PIGT, EDEM2, CLEC12A, CALHM2, RASSF5, CD96, SLC12A7, GLB1L, TBC1D10C, EVC2, CISH, TES, SLC39A8, CASP10, TRIM6, HK3, LOXL4, C16orf54, WIPI1, CPVL, NNMT, C1R, PLEK, ARHGAP15, TMEM165, CLCF1, TRIM34, PTPN22, CD53, DAPP1, FBP1, P2RY10, PCED1B, PPP1R3B, HAVCR2, FBXO39, EMP3, CASP1, LTBR, LAMP3, ADAM12, KYNU, P4HA2, PARP15, MFSD1, CGAS, EOGT, PLIN2, CD151, PTPN2, KRT75, PALLD, TOR4A, PARP12, STEAP3, ACP3, NAMPT, MCEMP1, SUSD2, MAP1LC3C, PLBD1, DNAJC22, ARHGAP25, SERPINE1, CTSW, NAGA, IGFBP7, CLEC5A, IKBKE, CARD6, C1QA, PTX3, ARHGDIB, PTGIR, NKG7, CTSB
Column: Table_3.xlsx-TCGA_LIGHT-related_genes-TCGA_LIGHT-related_genes
Caption: Click here for additional data file

Genes (611): PLA2G15, CFLAR, GIMAP1, SLFN12, ARHGAP18, EHBP1L1, ADGRE1, TNFAIP2, TOR4A, CCR1, MYL9, RIPK3, RNF135, EMILIN1, B3GNT8, DNAJB1, HMOX1, CASP4, STING1, GLRX, TRPV2, LIMK2, ITGA5, UCP2, NFKB2, SOCS1, NNMT, MAP3K8, C1QB, ADAMTSL4, IER3, IL7R, NXF3, ELF3, STX3, WIPI1, ARHGAP9, KCNK6, FCHSD1, CDHR4, ARRB2, DENND2D, P2RY8, FCGBP, SLAMF8, PILRA, TNFRSF11B, HEXB, SOD2, SLC11A1, DOK2, DNAI3, DSE, TMBIM1, CFH, GCH1, FOSL1, PML, SLC16A10, LCA5L, SRGN, TC2N, CIDEB, HAVCR2, CTSL, JCHAIN, PLP2, CD68, CFAP61, ADPRH, PTGER4, ALOX5, RRAD, MICALL2, SP140L, CGAS, CD7, GAL3ST4, RAP2B, ITGB7, CASP8, CAPS, PPM1M, NFAM1, AEBP1, CFI, HDHD3, TMSB10, SAT1, CDCP1, CFB, DOK3, MYO1G, SLC15A3, NOD2, TCEA3, VASN, SIRPB2, MYBPH, HLX, METRNL, KMO, EPS8L2, PTGIR, BRI3, SOCS3, SPI1, CD40, CCDC69, IRF1, RIPK1, NUAK2, TMEM71, ICAM1, ACAP1, FHOD1, B4GALT1, HCST, DNAI4, RDH10, IL32, SPTBN5, ITGB2, CXCR6, TIPE2, SPP1, S100A8, ANXA1, LTBP2, HCLS1, LILRB1, OSMR, F13A1, DEF6, PIK3R6, RETN, REXO2, MYH9, PIK3AP1, TMSB4X, C1QC, JHY, IL18, GIT2, S100A10, FBLN5, SMCO4, MYCBPAP, CHI3L1, TLR6, CP, NOD1, ATF5, LCP1, PIK3CD, SLC25A19, UAP1, ABI3, GPR84, TLR1, C5AR1, CCL7, CAVIN1, LRMDA, RNASET2, MAN1C1, LILRB3, SH3BGRL3, ORM2, PHETA2, LY75, HAMP, TPRG1, SAA2-SAA4, C6orf141, CYSTM1, CATIP, SNX20, LOXL3, TREM1, SASH3, TRIM38, MAFK, SLC25A37, CD226, NFKBIE, MLKL, FAM20C, LSP1, CD3E, MAPK13, TNFRSF14, SAA1, ADAP2, AIRE, PSD4, IL4R, RNF144B, BATF, GAPT, GCLM, CHI3L2, TXK, TUBA1C, BEST4, BIN2, CD5, GSAP, TMEM37, FSTL3, CD33, DRAM1, BDKRB2, SERPINA1, CIMAP3, OSM, UTS2, HSPA5, CXCL5, LY96, CD300LB, IL1A, PTPN2, COPZ2, CFAP251, AFP, GCKR, LTF, RASAL3, ANPEP, CFAP96, FTL, LAPTM5, PYCARD, SIT1, GLIPR1, ZC3H12D, LRRC25, APOBEC3G, MBD2, RNF149, TCIRG1, RHOD, COL1A1, CARD16, RARRES2, THBD, SCPEP1, IL12RB1, UBD, C16orf54, UBQLNL, ITGAX, TMEM255B, SLC50A1, SAA2, ANO9, CYTIP, RPS6KA1, SCNN1G, CHMP4C, TAPBP, MYL12A, FCGR2A, EMP3, MICB, S100A11, CYBA, FERMT3, TGM2, VAMP5, HSD3B7, CCL5, OSTF1, CD3D, HLA-F, SAA4, FCGR3B, LMNTD2, PLSCR1, ARL14EPL, ANKK1, VMO1, CLIC1, SLC8B1, G0S2, BHLHE40, AQP9, SLC17A9, ARHGAP15, CEACAM4, C1orf162, DEPP1, CSF2RB, JPH2, PRAMEF20, RILPL2, PLXND1, CTSS, LST1, CD300LF, DPEP2, CTSD, SLC49A3, SYNPO, FMNL1, PROCR, CCL2, CLCF1, TMEM106A, KCNK13, SPAG4, CCDC121, CARD9, TEX26, DSC2, APOBR, CCR2, PDZK1IP1, ACTN1, SP100, ARHGAP30, APOBEC3C, APOBEC3F, C1RL, KLRB1, ST8SIA4, TLR2, VSTM1, GPR65, ABCC1, IFITM2, RARRES1, TCTN1, MR1, TRADD, LAIR2, HLA-DMA, IFI30, PLEK, IL10, GALM, ZNF600, ARID3A, IL6, TWF2, HAAO, TYROBP, TYMP, CRB2, GPRC5A, PPCS, NECTIN2, PTX3, POU2AF1, ZC3H12A, NKG7, MSR1, TIMP1, RGS16, TMEM234, COLGALT1, SLC16A3, BACE2, FHAD1, THBS1, GBP2, RRAS, GJD3, REEP4, CCL20, PLK3, CD300C, STAB1, MORN3, STX11, SERPING1, FAH, KRT75, GZMB, DOCK2, TTC12, VAMP8, MSN, CD72, CLEC5A, C1S, FTH1, CD2, KCNE3, RCN3, AKAP14, ARPC1B, TRIM21, DENND3, NBEAL2, LAIR1, SLPI, PTGER2, IBSP, IFITM3, GMFG, CD300A, RNASE3, LRRC2, DRC12, SIGLEC9, PLCG2, NIBAN1, GZMH, DUSP23, FPR1, ABCC3, LBP, THEMIS2, KLHDC7B, PALMD, CFAP141, CALML4, KCNMB1, CD3G, LCP2, UBXN11, FAM20A, CTSC, CIMAP1B, PLAU, FANK1, LACTB, TREML2, IL23A, GRN, ANXA2, FASLG, APOBEC3D, SLC12A7, BIRC3, STAT5A, IL2RA, DENND1C, NAMPT, ABCA7, BCL3, ZNF385A, LRG1, CXCL6, RIPOR3, TSPAN4, CXCL16, PLBD1, PLEK2, C3orf52, UNC93B1, MYO7A, TMC8, CXCL8, MCEMP1, TRAF3IP3, FPR3, JAK3, ABHD15, TNFRSF1B, STC1, GNA15, CFD, CXCL1, IL10RB, C1QA, CLDN23, DPYD, GZMK, VSIG4, IFNGR2, GALNT5, WAS, SECTM1, CTSZ, GPX8, PRICKLE3, LILRA6, CSTB, PPP1R15A, TSPAN2, F11R, CFAP107, TEC, SLC39A8, S100A9, ARHGDIB, MYO1F, TNFRSF1A, SAMSN1, C1R, LYZ, FCGRT, CD69, CPXM2, LMAN1L, COL6A2, IGFLR1, TGFBI, BCL2A1, CYTH4, PCED1B, CARD6, CCRL2, CTSB, HP, GBP1, AIF1, SLC46A2, ZDHHC12, MMP19, CFAP144, MCUB, CABP4, TRIM29, CD40LG, CLEC2B, SQOR, CST7, CSF3R, PARP15, SH3BGR, ADIPOQ, ADM, MTHFS, TMCO4, SYNGR2, SPAG17, CSTA, TNFRSF12A, PDLIM4, DAPP1, CFAP45, DYNLT4, CD74, FCGR2C, MS4A6A, TLR8, SYNC, AKR1B10, PDCD1LG2, IL1R1, TMEM61, TMEM35B, CD58, PLAUR, NCF4, CD163, SPATA17, SIGLEC5, NCF1, VASP, CCR7, ARL11, OPLAH, RAC2, DRC1, NFKBIZ, SUSD2, DYNLT5, CCDC88B, TMEM176A, GZMA, EFCAB12, CYP2S1, TNFSF8, MAFB, BTBD19, ISG20, RAB32, C3, NPC2, SIGLEC7, HSPA6, RELB, TOM1L1, LOX, VENTX, RBM47, PDE6G, MARCO, ACP3, CXCL3, ALPK3, IL2RB, FCER1G, LYN, CD300E, CEBPD, FBP1, PDLIM1, FUCA1, PI3, ST14, TNFAIP3, TIFA, TNFRSF10D, FAM110C, HK3, ARID5A, FAM167B, GPR171, ARHGAP4, RAB20, HOATZ, RNASE2, IL2RG, MZB1, RAB38
Column: Table_3.xlsx-CGGA_LIGHT-related_genes-CGGA_LIGHT-related_genes
Caption: Click here for additional data file

Paper: PMC9632349
